Paper: PMC4731573
Gene lists read by software from the paper's tables and supplementary files (Rummagene). Names were converted to human gene symbols, whatever the organism studied; row order is not kept.

Column: pone.0147421.s001.xls-Sheet1-Unnamed_22
Caption: between HIV-1 MN and HIV-2 ROD infected cells at the time point tested (see **S1 File**)  Excel file containing differentially expressed genes.(XLS)  Click here for additional data file
Genes (258): IL13, DENND5A, LYPLAL1, HES6, CBX4, CCDC91, COPZ2, NAMPT, MCFD2, PSMB1, TGIF1, PRR29, HLA-DMB, NRGN, PTPN12, AGPAT4, H1-0, PSAT1, PALLD, ATP8B2, CDHR4, ANKH, ARSD, MYO19, INF2, ZNF594, DLGAP5, PARD6G, ULBP1, SGTB, LCE1C, APOC1, APBA1, APOE, FXYD2, BOLA3, LILRB2, NRM, NUDT1, CTHRC1, MMP12, MRPS15, RBM8A, MIER3, DBI, PIR, CFD, BBS10, ABCB6, PMEPA1, SLTM, GRB10, TMEM200C, CHCHD7, CHIT1, IL5, GTF2H5, LRRFIP1, ABCG1, SLC37A2, RFNG, CDKN2C, UGT2B15, FAM241A, LAIR2, FKBP1B, TUBA4A, HNRNPH3, RRP36, RBM39, MOB1B, PCDHB9, HDAC4, C12orf42, SCARB1, PRELID3B, DOK3, CBS, B9D2, GRM4, MRPL22, CDCA2, ZCCHC8, SEC22A, B3GALT2, MDFIC, FOXP4, ABCA3, IL13RA1, LOXL1, HYCC1, RGS16, HIVEP3, PCF11, SHPK, TSC22D1, ADCY9, CREBBP, SNX12, TUBE1, AICDA, TUBA1C, DPCD, PNRC1, FKBP1A, INCA1, RSL24D1, GNGT2, LBH, TTC39A, THNSL1, FSCN1, MTHFD2, GUCA1A, MATCAP1, TIGD2, DRC10, ZNF280B, PCGF5, F12, PNKD, EBP, IRF9, RPS6KA3, TMEM256, CDCA7L, HBD, MRPS14, EIF5, EGF, DHFR, H3C6, ITGB5, C21orf91, SETMAR, CYLD, ANXA8L1, COMMD1, VAMP8, MAN1C1, FADS1, ATP8A1, EOMES, NFKBID, RETN, MRPL27, PKD1L2, HSD3B7, CTNNB1, GPRASP1, QPRT, NECTIN1, NKX6-1, GDF10, ARHGDIG, IARS1, SLC32A1, CDCA3, BHLHE41, MARCO, MYO1E, XIAP, RRAS2, GPBP1L1, RAB39B, CYP51A1, RASGRP2, TARS1, RBM18, CTSO, CKAP2L, CDC25C, FDXR, SESN2, FABP5, TMEM267, HLA-DOB, CEL, WWOX, AARS1, PDXK, C2CD3, LGALS1, NCAM1, MVK, OPTN, HCAR3, ZKSCAN7, AKTIP, PHF19, KANK2, SLC4A5, SMTN, JMY, RAP1B, EGFL7, SNRPD1, HYAL3, ATF3, HOPX, ZNF681, CEACAM1, S100A3, NAPSA, TP73, YTHDC2, PTTG2, SPECC1, AGRN, DHCR7, ME3, EGR2, FADS2, LMO1, ATP5MC1, ZBTB32, HEYL, NENF, PROSER1, APEX2, PXMP4, SYT14, DDIT3, FOLR2, TMEM167B, CCR10, MPZL2, ZFAND1, SLC7A11, PCNP, IL4, ENSA, ACAT2, ZMAT1, PMAIP1, CETN2, SMG5, SLC29A1, CCL15, EEF1AKMT1, ATOX1, MMP9, CCL5, FHL2, NTPCR, TUBA1B, PPP1R15B, RAD54L, PSMC1, ESPL1, SLC2A5, PANK3, VCX2, PNPLA2, PHGDH, EIF4E2, HJURP, SYNE2

Column: pone.0147421.s001.xls-Sheet2-Unnamed_22
Caption: between HIV-1 MN and HIV-2 ROD infected cells at the time point tested (see **S1 File**)  Excel file containing differentially expressed genes.(XLS)  Click here for additional data file
Genes (44): SLC6A13, ALYREF, L2HGDH, ELAPOR1, STEAP3, SLC7A8, KRT1, HSPH1, ARHGDIG, C15orf62, SPEN, HSPA6, ANK1, RCAN2, RBKS, HKDC1, PDCD1, FAM174B, SET, RRAS2, ITGA10, DIS3L, MTMR10, ZSCAN2, IL17RE, USP9X, ARMCX4, ANXA8L1, MAF, SEMA6C, PKIA, PACSIN3, CSAG1, KMT2A, NUP42, S100A8, ARHGEF10L, KRT28, SUMF2, SRSF9, CTBP2, TBL1Y, CACNA1I, TRNT1
